Paper: PMC12167366
Gene lists read by software from the paper's tables and supplementary files (Rummagene). Names were converted to human gene symbols, whatever the organism studied; row order is not kept.

Column: 41698_2025_956_MOESM1_ESM.pdf-1-Gene_Name
Genes (41): ACAN AGRN ASPN BCAN BGN CHAD COL15A1 COL18A1 CSPG4 CSPG5 DCN ECM2 EPYC FMOD GPC1 GPC2 GPC3 GPC4 GPC5 GPC6 HSPG2 KERA LUM NCAN NYX OGN OMD PODN PRELP PTPRZ1 SDC1 SDC2 SDC3 SDC4 SPOCK1 SPOCK2 SPOCK3 SRGN TGFBR3 TSKU VCAN
